Paper: PMC10645426
Source: Rummagene, which extracts columns of genes from supplementary tables. Genes are given as human symbols even where the study used another organism, and not in the table's order.

Column: elife-87147-supp1.xlsx-Supplementary_File_1a-Supplementary_File_1a_HD_TF_accession_numbers_related_to_Figure_1B
Caption: missense mutations have been associated with inherited diseases. Accession numbers can be found in **Supplementary file 1a**  Supplementary materials.(a) Homeodomain transcription factor (HD TF) accession numbers (related to Figure 1B). (b) Plasmids and primers for biochemistry experiments. (c) Spec-seq ePWMs (related to Figure 1G, K–M, and Figure 1—figure supplement 2I–L). (d) DNA sequences for mutation knock-in mice generation. (e) CRX-dependent activated genes differentially expressed in at least one mutant mouse model (ordered as in Figure 3B). (f) CRX-independent genes mis-regulated in CrxE80A mutants (ordered as in Figure 3—figure supplement 2C). (g) CRX-independent genes mis-regulated in CrxK88N mutants (ordered as in Figure 3—figure supplement 2E). (h) Annotation for phototransduction genes in Figure 4B. (i) Quantification and statistical analysis (related Figure 2—figure supplement 1C and Figure 3—figure supplement 2A)
Genes (8): HOXA13, HOXD13, NKX2-5, OTX2, PITX2, RAX, VSX1, VSX2
